Paper: PMC12553910
Gene lists read by software from the paper's tables and supplementary files (Rummagene). Names were converted to human gene symbols, whatever the organism studied; row order is not kept.

Column: sj-xlsx-1-tae-10.1177_20420188251376325.xlsx-Supplementary_File_1_DATA-exposure
Genes (24): BCAR3, CHRDL1, EXOSC8, FGFRL1, FLT4, FOXO3, GLCE, GOLM1, HAPLN4, HOPX, HSPA1B, KCNE5, LCMT1, LIFR, PCMT1, PIM1, RET, SPAG11B, SPRED1, STAMBPL1, THSD1, TMEFF1, TMEM106B, TPST2
